Paper: PMC11566285
Gene lists read by software from the paper's tables and supplementary files (Rummagene). Names were converted to human gene symbols, whatever the organism studied; row order is not kept.

Column: 12943_2024_Article_2167.nxml-Table_1-FGF_receptors
Genes (14): NSD2 TACC3 ANO3 SORBS1 CIT SHTN1 PHLDB3 NSD1 LZTFL1 TP73 TXLNA POC1B ERC1 FGFR1
